Paper: PMC9465173
Source: Rummagene, which extracts columns of genes from supplementary tables. Genes are given as human symbols even where the study used another organism, and not in the table's order.

Column: Table_1.xlsx-pathway-Gene
Caption: 10 pathways related to tumours and genes associated with these pathways are shown in **Supplementary Table 1**  Click here for additional data file
Genes (333): ABL1, ACVR1B, ACVR2A, ADAM10, ADAM17, AJUBA, AKT1, AKT1S1, AKT2, AKT3, ALK, AMER1, APC, APH1A, APH1B, ARAF, ARHGAP35, ARRDC1, ATM, AXIN1, AXIN2, BRAF, CBL, CBLB, CBLC, CCND1, CCND2, CCND3, CCNE1, CDK2, CDK4, CDK6, CDKN1A, CDKN1B, CDKN2A, CDKN2B, CDKN2C, CHD4, CHD8, CHEK2, CIRSR, CNTN1, CNTN6, CRB1, CRB2, CRB3, CREBBP, CSNK1D, CSNK1E, CTBP1, CTBP2, CTNNB1, CUL1, CUL3, DAB2IP, DCHS1, DCHS2, DEPDC5, DEPTOR, DKK1, DKK2, DKK3, DKK4, DLK1, DLL1, DLL3, DLL4, DNER, DTX1, DTX2, DTX3, DTX3L, DTX4, DVL1, DVL2, DVL3, E2F1, E2F3, EGFL7, EGFR, EIF4EBP1, EP300, ERBB2, ERBB3, ERBB4, ERF, ERRFI1, FAT1, FAT2, FAT3, FAT4, FBXW7, FGFR1, FGFR2, FGFR3, FGFR4, FHL1, FLT3, FNTA, FNTB, FRAT1, FRAT2, FZD1, FZD10, FZD2, FZD3, FZD4, FZD5, FZD6, FZD7, FZD8, FZD9, GRB2, GSK3B, HDAC1, HDAC2, HES1, HES2, HES3, HES4, HES5, HEY1, HEY2, HEYL, HIPK2, HMCN1, HRAS, ICMT, IGF1R, INPP4B, INSR, INSRR, IRS1, IRS2, ITCH, JAG1, JAG2, JAK2, KAT2B, KDM5A, KEAP1, KIT, KRAS, KSR1, KSR2, LATS1, LATS2, LEF1, LFNG, LGR4, LGR5, LIMD1, LLGL1, LLGL2, LRP5, LRP6, LZTR1, MAML1, MAML2, MAML3, MAP2K1, MAP2K2, MAPK1, MAPK3, MAPKAP1, MAX, MDM2, MDM4, MET, MFAP2, MFAP5, MFNG, MGA, MLST8, MLX, MLXIP, MLXIPL, MNT, MOB1A, MOB1B, MRAS, MTOR, MXD1, MXD3, MXD4, MXI1, MYC, MYCL, MYCN, NCOR1, NCOR2, NCSTN, NDP, NF1, NF2, NFE2L2, NOTCH1, NOTCH2, NOTCH3, NOTCH4, NPRL2, NPRL3, NRARP, NRAS, NTRK1, NTRK2, NTRK3, NUMB, NUMBL, PDGFRA, PDGFRB, PDK1, PEA15, PEBP1, PIK3CA, PIK3CB, PIK3R1, PIK3R2, PIK3R3, PIN1, PLXNB1, PORCN, PPP1CA, PPP2R1A, PSEN1, PSEN2, PSENEN, PTEN, PTPN11, PTPN14, RAC1, RAF1, RAPGEF1, RAPGEF2, RASA1, RASA2, RASA3, RASAL1, RASAL2, RASAL3, RASGRF1, RASGRF2, RASGRP1, RASGRP2, RASGRP3, RASGRP4, RB1, RBPJ, RBPJL, RBX1, RCE1, RET, RFNG, RHEB, RICTOR, RIT1, RNF43, ROS1, RPS6, RPS6KA3, RPS6KB1, RPTOR, RSPO1, SAP30, SAV1, SCRIB, SFRP1, SFRP2, SFRP4, SFRP5, SHC1, SHC2, SHC3, SHC4, SHOC2, SKP1, SMAD2, SMAD3, SMAD4, SNW1, SOS1, SOS2, SOST, SPEN, SPRED1, SPRED2, SPRED3, STK11, STK3, STK4, TAOK1, TAOK2, TAOK3, TCF7, TCF7L1, TCF7L2, TEAD1, TEAD2, TEAD3, TEAD4, TGFBR1, TGFBR2, THBS2, TLE1, TLE2, TLE3, TLE4, TP53, TSC1, TSC2, WIF1, WNT1, WNT10A, WNT10B, WNT11, WNT16, WNT2, WNT3A, WNT4, WNT5A, WNT5B, WNT6, WNT7A, WNT7B, WNT8A, WNT8B, WNT9A, WNT9B, WTIP, WWC1, WWTR1, YAP1, ZNRF3
